Paper: PMC9751277
Source: Rummagene, which extracts columns of genes from supplementary tables. Genes are given as human symbols even where the study used another organism, and not in the table's order.

Column: 42003_2022_4309_MOESM4_ESM.xlsx-Brightness_Adults_Fig2a-Code; 42003_2022_4309_MOESM4_ESM.xlsx-Fv_Fm_Adults_Fig2b-Code; 42003_2022_4309_MOESM4_ESM.xlsx-Sym_Chlo_Adults_Fig2c_d_ande-Colony; 42003_2022_4309_MOESM4_ESM.xlsx-Survival_rate_Adults_Fig2f-Code
Caption: this study are available within the article and its Supplementary Information files (Supplementary Data **1**)  Supplementary data 1
Genes (7): C4A C5 RPS5 C6 PSMD1 C2 C3
